Source: Rummagene, which extracts columns of genes from supplementary tables. Genes are given as human symbols even where the study used another organism, and not in the table's order.

Genes (7): CHPF, CHST1, CHST11, CHST12, CHST3, HS6ST1, HS6ST3
Column: ADVS-11-2309211.nxml-Table_1-Genes

Paper: PMC11481188
